Paper: PMC7972191
Gene lists read by software from the paper's tables and supplementary files (Rummagene). Names were converted to human gene symbols, whatever the organism studied; row order is not kept.

Column: 12967_2021_Article_2709.nxml--Gene
Caption: GEO microarray dataset GSE3167 and GSE7476 combined with GEPIA on TCGA database, 55,446 and 9**2**  Survival analysis of 19 DEGsACTG2ACTC1MYH11CFDMYL9TOP2ALMOD1CKS2MYLK
Genes (10): SPARCL1, TNS1, FHL1, KPNA2, CNN1, DES, TAGLN, PCP4, SYNM, SRPX

Column: 12967_2021_Article_2709.nxml--Gene_1
Caption: GEO microarray dataset GSE3167 and GSE7476 combined with GEPIA on TCGA database, 55,446 and 9**2**  Survival analysis of 19 DEGsACTG2ACTC1MYH11CFDMYL9TOP2ALMOD1CKS2MYLK
Genes (9): ACTC1, CFD, CKS2, MYLK, MYH11, TOP2A, MYL9, LMOD1, ACTG2
